Gene lists read by software from the paper's tables and supplementary files (Rummagene). Names were converted to human gene symbols, whatever the organism studied; row order is not kept.

Genes (5): CENPA CYP2C9 GAPDH SPP1 SQSTM1
Column: v1.xml-Table_1-Gene_name

Genes (26): ABHD12 ADH1B ADH1C ALDH2 CCNA2 CDK1 CENPA CPS1 CSTB CYP2C9 DNAJC5 FEN1 G6PD GLA H2AX H2AZ1 HSPA4 MKI67 PCNA PRKDC RACGAP1 SKA1 SLC22A1 SPP1 SQSTM1 STMN1
Column: 10238_2026_2274_MOESM1_ESM.xlsx-Supplementary_Table_S1-Supplementary_Table_S1_Candidate_genes_selected_by_univariate_analysis_at_P_0_05

Genes (7): ADH1C CCNA2 CENPA CYP2C9 G6PD SPP1 SQSTM1
Column: 10238_2026_2274_MOESM1_ESM.xlsx-Supplementary_Table_S2-Supplementary_Table_S2_Genes_filtered_by_LASSO_regression

Paper: PMC13683499
